Paper: PMC9719535
Gene lists read by software from the paper's tables and supplementary files (Rummagene). Names were converted to human gene symbols, whatever the organism studied; row order is not kept.

Column: 42003_2022_4249_MOESM5_ESM.xlsx-Sheet1-Unnamed_2
Caption: immune cells, such as T cells, NK cells, DC cells, and B cells (Fig. **3**)  Dataset 3
Genes (19): CADM1 CCR7 CD27 CD274 CD28 CD40 CD40LG CD80 CLEC7A CTLA4 CXCL12 CXCR3 FAS HLA-G PDCD1 TNFRSF14 TNFRSF18 TNFRSF4 TNFSF9

Column: 42003_2022_4249_MOESM5_ESM.xlsx-Sheet1-Unnamed_4
Caption: immune cells, such as T cells, NK cells, DC cells, and B cells (Fig. **3**)  Dataset 3
Genes (19): CCL21 CD160 CD274 CD28 CD40 CD40LG CD70 CD80 CD86 CRTAM CXCL10 CXCR4 FASLG LGALS9 LILRB1 PDCD1 TNFRSF9 TNFSF18 TNFSF4
